Paper: PMC5818890
Source: Rummagene, which extracts columns of genes from supplementary tables. Genes are given as human symbols even where the study used another organism, and not in the table's order.

Column: 5408324.f1.docx-0-Symbol
Caption: Table S1: Matrine-related proteins. Table S2: CRC-related genes  Click here for additional data file
Genes (19): CREBBP, CXCL3, GPT, IFNG, IL10, IL1B, IL2, IL6, KCNH2, MYC, NRAS, RELA, SMAD3, SMAD7, TGFB1, TIMP1, TNF, TOP1, TP53

Column: 5408324.f1.docx-1-Symbol
Caption: Table S1: Matrine-related proteins. Table S2: CRC-related genes  Click here for additional data file
Genes (32): ABCB1, B4GALNT2, CDCP1, CDH1, EPHB1, IL1B, IL1RN, IL6, KIT, KRAS, LGALS4, MLH1, MSH2, NOD2, NRAS, PDGFRA, PIK3CA, PMS1, PMS2, PRAC2, PTEN, RAB21, RASSF6, RSPO2, SDHB, SDHC, SMAD4, STK11, TFF1, TGFB1, TNF, TP53
